Source: Rummagene, which extracts columns of genes from supplementary tables. Genes are given as human symbols even where the study used another organism, and not in the table's order.

Genes (13): ALDH18A1, ALDH4A1, ARG2, GLS, GLUD1, GOT2, GPT2, OAT, ODC1, PRODH, PYCR1, PYCR2, PYCR3
Column: 41586_2025_9564_MOESM12_ESM.xlsx-c-Unnamed_0; 41586_2025_9564_MOESM12_ESM.xlsx-e-gene

Genes (230): NHERF1, NHERF2, SLC10A3, SLC10A4, SLC10A5, SLC10A7, SLC11A2, SLC12A2, SLC12A4, SLC12A6, SLC12A7, SLC12A8, SLC12A9, SLC13A3, SLC15A4, SLC16A1, SLC16A10, SLC16A14, SLC16A2, SLC16A3, SLC16A4, SLC16A6, SLC16A7, SLC16A9, SLC17A5, SLC17A8, SLC17A9, SLC18A1, SLC18A2, SLC18A3, SLC18B1, SLC19A1, SLC19A2, SLC19A3, SLC1A1, SLC1A2, SLC1A3, SLC1A4, SLC1A5, SLC20A1, SLC20A2, SLC22A15, SLC22A17, SLC22A4, SLC22A5, SLC23A2, SLC23A3, SLC24A1, SLC25A1, SLC25A10, SLC25A11, SLC25A12, SLC25A13, SLC25A14, SLC25A15, SLC25A16, SLC25A17, SLC25A19, SLC25A20, SLC25A22, SLC25A23, SLC25A24, SLC25A25, SLC25A26, SLC25A27, SLC25A28, SLC25A29, SLC25A3, SLC25A30, SLC25A32, SLC25A33, SLC25A34, SLC25A35, SLC25A36, SLC25A37, SLC25A38, SLC25A39, SLC25A4, SLC25A40, SLC25A42, SLC25A43, SLC25A44, SLC25A45, SLC25A46, SLC25A5, SLC25A51, SLC25A53, SLC26A11, SLC26A2, SLC26A6, SLC27A1, SLC27A2, SLC27A3, SLC27A4, SLC27A5, SLC27A6, SLC29A1, SLC29A2, SLC29A3, SLC29A4, SLC2A1, SLC2A10, SLC2A11, SLC2A13, SLC2A3, SLC2A4, SLC2A4RG, SLC2A6, SLC2A8, SLC30A1, SLC30A3, SLC30A4, SLC30A5, SLC30A6, SLC30A7, SLC30A9, SLC31A1, SLC31A2, SLC33A1, SLC35A1, SLC35A2, SLC35A3, SLC35A4, SLC35A5, SLC35B1, SLC35B2, SLC35B3, SLC35B4, SLC35C1, SLC35D1, SLC35D2, SLC35D3, SLC35E1, SLC35E2B, SLC35E3, SLC35E4, SLC35F1, SLC35F2, SLC35F3, SLC35F5, SLC35F6, SLC35G1, SLC35G2, SLC35H1, SLC36A1, SLC36A4, SLC37A1, SLC37A3, SLC37A4, SLC38A1, SLC38A10, SLC38A2, SLC38A3, SLC38A4, SLC38A5, SLC38A6, SLC38A7, SLC38A9, SLC39A1, SLC39A10, SLC39A11, SLC39A13, SLC39A14, SLC39A3, SLC39A4, SLC39A6, SLC39A8, SLC39A9, SLC3A2, SLC40A1, SLC41A1, SLC41A2, SLC41A3, SLC43A1, SLC43A2, SLC43A3, SLC44A1, SLC44A2, SLC44A3, SLC44A5, SLC45A3, SLC45A4, SLC46A1, SLC46A3, SLC47A1, SLC48A1, SLC4A11, SLC4A1AP, SLC4A2, SLC4A3, SLC4A5, SLC4A7, SLC4A8, SLC50A1, SLC52A2, SLC5A3, SLC5A6, SLC5A7, SLC67A1, SLC6A15, SLC6A17, SLC6A2, SLC6A6, SLC6A8, SLC6A9, SLC7A1, SLC7A11, SLC7A14, SLC7A2, SLC7A3, SLC7A5, SLC7A6, SLC7A6OS, SLC7A7, SLC8A1, SLC8A2, SLC8A3, SLC8B1, SLC9A1, SLC9A3, SLC9A5, SLC9A6, SLC9A7, SLC9A8, SLC9A9, SLC9B2, SLCO1A2, SLCO3A1, SLCO4A1, SLCO5A1
Column: 41586_2025_9564_MOESM12_ESM.xlsx-f-TraspoterName

Genes (12): SLC1A4, SLC36A1, SLC36A2, SLC36A3, SLC36A4, SLC6A14, SLC6A15, SLC6A17, SLC6A18, SLC6A19, SLC6A20, SLC6A7
Column: 41586_2025_9564_MOESM12_ESM.xlsx-g-Unnamed_0

Paper: PMC12527938
